Paper: PMC4191933
Gene lists read by software from the paper's tables and supplementary files (Rummagene). Names were converted to human gene symbols, whatever the organism studied; row order is not kept.

Column: pgen.1004637.s005.xls-Sheet1-Unnamed_4
Caption: genome (assembly 37.p10) locations and rs number designations are given in Table S1 and **Table S2**  Non-private polymorphisms determined from resequencing. The SNPs and DIPs within the amplicons sequenced are provided, including their local name, their reference sequence (rs) number, their chromosomal position in the human reference sequence (based on the NC_000006.11 GRCh37.p10 assembly) and the amplicon name within which they were sequenced. Eleven sub-regions for which NCF values were determined are shown on the right.(XLS)  Click here for additional data file
Genes (14): BRD2 DAXX HLA-DMA HLA-DMB HLA-DOA HLA-DOB HLA-DPA1 HLA-DPB1 HLA-DQA2 HLA-DQB2 TAP2 TAPBP WDR46 ZBTB22
